Paper: PMC8190404
Source: Rummagene, which extracts columns of genes from supplementary tables. Genes are given as human symbols even where the study used another organism, and not in the table's order.

Column: Table_1.docx-0-A_Figures_1_and_2
Caption: cells: Telomere length was calculated by subtraction of value without telomere probe added ( **Supplementary Figure 1C**)  Click here for additional data file
Genes (15): PTPRC CD40LG B2M CD19 CD4 CD14 CD27 TIGIT HAVCR2 LAMP1 TNFRSF9 CD8A B3GAT1 CCR7 KLRG1
